Source: Rummagene, which extracts columns of genes from supplementary tables. Genes are given as human symbols even where the study used another organism, and not in the table's order.

Genes (9): CEMIP, STAP1, GARRE1, ERBB2, XIAP, ITCH, HDAC4, MMP2, SIRT1
Column: etm-22-05-10655.nxml--Targets
Caption: in the pathogenesis of IDD, including proliferation, apoptosis, senescence, mitophagy, inflammation and ECM metabolism (**Table I**)  Roles of specific circRNAs in IDDXIAPERBB2Sox9MMP-2Wnt pathway (SFRP1 and GSK-3β)SIRT1CEMIPBTRC, NF-κB pathwayHDAC4Erk1/2, miR-141-3p, FUS (upstream targets)STAP1ITCHKIAA0355

Paper: PMC8453328
